Gene lists read by software from the paper's tables and supplementary files (Rummagene). Names were converted to human gene symbols, whatever the organism studied; row order is not kept.

Genes (14): BCL6 CD27 CD38 CD4 CD83 CD86 CR2 CXCR4 CXCR5 EZH2 FOXP3 ITGAM ITGAX SDC1
Column: 41467_2023_43917_MOESM4_ESM.xlsx-Supplementary_Data_1-Marker
Caption: populations in coordination with other immune cells and epithelial cells around the tonsil follicle regions35,50,5**1**  Supplementary Data 1

Paper: PMC10716522
